Paper: PMC9297641 (part 64 of 92)
Source: Rummagene, which extracts columns of genes from supplementary tables. Genes are given as human symbols even where the study used another organism, and not in the table's order.

Column: 12920_2022_1306_MOESM3_ESM.xlsx-GO_gene_sets_used_in_the_GSEA-Unnamed_175
Caption: Additional file 3. GO and KEGG gene sets used in the GSEA
Genes (740): CCR2, PPBP, TRAF2, GRK1, APP, PEX5L, TERT, GPRASP3, MECP2, STK16, HK1, RFC2, PRKCG, AXIN2, GRB2, MRPL44, ITCH, PF4, GADD45B, PIK3CB, PRKDC, ZC3H12A, IDH3A, FTL, STRN, COL11A2, BST1, RIPK2, TJP2, S100A13, CCL3, TFR2, PINK1, AEBP1, NLGN2, PIK3CA, GLYCTK, SDHC, PAK3, ITGB3, RGPD1, NAT10, RAF1, RIN2, KLHL9, SOCS1, CTNNBIP1, WDR35, ATR, PMM2, SHROOM4, SEC23B, WNT2B, ITPKB, SCN9A, LIMK2, NOTCH1, PPP1R1B, PIK3C2A, KIF2B, PDGFRB, RARA, SH3PXD2B, OR8D1, NFKB1, CD22, BTRC, PSMD4, CASK, ST14, NR1H4, ZNF580, MAZ, PDGFA, PSMC5, FURIN, SERPINI1, CNOT3, EBF3, NDST1, TBX22, ARSB, MTHFR, HSPA2, NEK1, FXYD3, TRAF7, PTPN22, FLNB, PEX5, EXOSC2, LAPTM5, SREBF1, TRAIP, HLCS, PRTN3, RGS3, SLC16A7, TFB2M, MRPS34, SLC35D1, TP53INP2, RIT1, SLC25A12, MSH2, NUMA1, OR1G1, P2RX4, STX16, DNASE1, ABCC6, PTPRO, MYB, MAP3K7, NEFL, SLC8A1, BAZ1B, ROCK2, PGM5, HGF, BTD, PLVAP, PRKCH, RPS6KA3, PLXNB1, GATAD2A, LRPAP1, SPP1, FH, LAMC1, TASP1, MTA3, ADARB1, PAX2, VPS11, FBXO38, MKS1, ZNF175, RAD51, BCR, RTN4RL2, ROM1, CLPP, C19orf12, NPAS2, HCN1, CDK5RAP2, KIF1C, LAPTM4B, GPR161, NUBPL, RYK, SLC30A5, SMOC1, GPR137B, ICAM3, PSMD9, PEX6, PLOD3, SNRPB, DUSP26, LGALS1, ELN, NANOS3, RAD51C, TRIM54, AIFM1, PTK2, TULP3, FANCE, ADCK1, UMOD, NTRK3, PLEK, SERPINH1, LAT, LHPP, EHMT1, CD36, SLC28A3, CROCC, WNK1, TLR8, KYNU, PTEN, PTDSS1, EIF4G3, SMO, BOLA3, TCOF1, TG, PDPR, ARHGEF5, BAIAP2L2, PRKCA, SFTPB, IL10RA, CHEK2, BCAS3, TK2, STAC3, PMS1, WNT7A, SLC25A1, LLGL2, NDUFS1, DLD, CHN1, LDB1, NHERF1, PDIA4, ADIPOQ, PIGQ, VDR, SQSTM1, XAB2, MTMR2, SNRK, PTTG1IP, FANCG, MAP2K1, KIDINS220, MFN2, XPA, GRIP2, RNF113A, INS, TRIM24, WDR19, TSPYL6, NANS, YWHAE, TRIM11, AHDC1, IL1R2, SURF6, MIS12, TNKS2, IARS2, THRAP3, EVC2, SRP54, LIPE, SNRPN, RANBP2, SMARCD1, LEP, PPIB, PKN1, MYH10, ENPP7, ASB3, PENK, PHIP, HSPG2, NEUROD2, WDR54, BMP2, COG7, FOXQ1, TFAP2A, WNT10B, KRT6A, IFT80, SLC25A4, ALDOB, NRIP1, RPS2, GATAD2B, CCL5, KCNJ13, JAK1, ITGA6, NDFIP1, FBXO31, ATP6V1B2, RAD21, SNAP25, XBP1, PRPF3, PXN, WAS, RPL15, PDGFB, RAB5A, MAK, DYNC1H1, MMP9, MAGEA3, STEEP1, SEMA5A, GLDC, FKRP, ALG13, TNFSF15, RGMA, SLC11A1, KIF5A, SMAD4, RPA2, BBS7, HK3, NRAS, NDUFB7, COL1A2, TRIM67, TUBB2B, CSPP1, PRRT1, SPINT1, OAZ1, CDC23, RAI1, TRMU, RAB27B, OPRM1, DYNC2H1, SCN3A, PBX1, PLA2G4C, PPP1R3E, DUSP21, NPLOC4, GFPT1, HYAL2, HESX1, REST, STK10, PSMB5, MYO5B, AQP2, KRTAP12-1, MLH1, ITGAV, RPS6, RARRES2, PRKACA, NDE1, STXBP1, RIPK4, AZIN1, POLB, SKI, PPP1R15B, ATP6AP1, FOXH1, PDE4B, RRAS2, WWOX, CAPN1, TAP1, EPHA10, RPSA, TRNT1, ACBD3, F11R, ATP1A3, CLCN4, GSTM1, MID1, SFMBT2, PIF1, SLC13A2, SIX3, TGM3, PLK1, IFITM5, FOS, GPR26, TACR1, ATP6V1E1, NSD1, PPARD, KCNK3, JAK2, CHAF1B, FSCN1, HSPA8, TGFBRAP1, TSPO, FGFRL1, CASP10, ACAD8, TRPC4, HDAC2, PRDX6, PSMD2, COX4I2, ETV6, POM121, BCS1L, RASA2, MAP4K2, KLC2, PSMC2, NCK1, SPAST, GABRD, BRWD3, RAP1A, SELE, SLC25A20, POLA1, IFT52, METTL3, MRPL11, TRIM25, BBS2, FLI1, SDHD, CPT2, IL10, PRKCE, RILP, KIF11, OR51I1, TRIM52, C1GALT1, ATP7B, ARHGAP4, TWIST1, RPL18, SIX4, PAX1, KRAS, PIGY, MUC5B, IGLL1, IRS4, SLC12A2, FGFR3, OSM, CEP290, LAMP1, SLC4A7, SPARC, BCL3, GRIPAP1, PGAP1, PIGB, DET1, MAP2K2, NUP93, HACE1, TTK, SYNJ1, FKBP14, CPAP, TRAF6, LHX1, WHR1, ATF1, GPSM3, KCNJ2, LTV1, GNPTAB, INPP4A, LAMA2, SRGAP3, ZBTB7A, VDAC1, FCHSD1, SMAD7, ZMPSTE24, PPP1CA, ZCCHC3, MYH7, TYROBP, TACSTD2, CHRNA9, RBM8A, EVL, NR2F2, ATP7A, TRMT5, VIP, CANX, RPL10, CD6, CACNA1D, APOC1, SDHA, GP1BB, GOPC, RPL27, DIABLO, LMAN1, ATF4, KIT, MAP1B, SEMA7A, TAS2R5, SMARCC2, MCTP2, KLF4, CD28, LRP6, GTF2E2, TMEM109, EXTL3, SET, WNT10A, PEPD, RHBDF2, WFS1, TGFB1, SCN10A, PSMA2, BAX, VANGL1, SLC22A1, SEMA5B, CDK5RAP3, TNFRSF18, ARRB1, PSMB6, EXT1, TERF2, SLC12A5, DARS2, KCNQ3, TNNT1, NDUFV2, PSEN2, JAK3, PRKAR2B, GALNT2, MUC1, FASLG, MAP1A, CACNA2D2, CDKL5, TBC1D13, MEGF10, OTUB2, BGN, CCDC28B, MAN2B1, PSEN1, IDUA, MTMR4, PRKAA1, CUEDC2, MAML1, PPP3CA, PRKACB, NDUFA7, CA4, SLC16A3, TNF, NUP153, IL7, HSD17B4, GRIN1, PRNP, CACNA1B, ALOXE3, WBP11, SGPL1, MEIS2, WNT16, TP53, ABCE1, MRPL14, SH3GL1, IFNA7, COLQ, SYK, WNT3, HTR2A, PPP1R7, CDH2, MAPKAPK2, PAK2, PRMT7, NLRP3, LEF1, JARID2, MYL5, APOA1, PLCG1, FBXW7, PSAP, SLA2, CACNA1A, LRP5, CD3E, NPHP4, NPC1, GNL3L, PPM1J, DLST, MRPL33, AFF4, RRAS, HCCS, NEK9, MAS1, PHYH, KIAA0753, KLK2, ARHGEF10L, CNOT12, RBM4, PML, MTMR1, SORL1, SMC3, PIGN, CIC, PTPRA, KCNB1, DACT1, RPS4Y1, CRB1, DVL1, NOLC1, GMPR, PRKAR1B, STOX1, VPS35, CACNA2D4, IGSF1, P2RX7, PRR7, MCM8, KY, BCL2, BIRC6, ARX, AVPR1A, EPB41L1, ERCC6, NPR1, NONO, RLF, RHOG, GM2A, SLCO2A1, ETFB, DSP, ATP6V1B1, TBL1XR1, FAM111B, FAT4, ARG2, BAK1, TUBB, GUCY2D, GPRC5B, MAG, ARF1, MTM1, WDR4, P2RY1, FIGNL1, TPM2, OTUB1, THG1L, SFMBT1, NSUN4, CD40LG, KCNAB1, PTRH2, RALGDS, CENPF, CCNB1, MAD2L2, TLR2, DYRK3, XYLT1, SRC, TAF1, ARID1B, LYN, EXOC8, PMAIP1, IGFBP7, SRF, BNIP3, POMGNT1, HPR, LZTFL1, DOCK7, ALKBH5, HPS4, SLIT2, ZDHHC4, ZNF148, MMP1, BRS3, NDUFA8, MDM4, PIK3R5, TRPV4, VAMP8, CASP3, RPS20, TGFBR2, ROPN1L, CCL2, UBE2T, YTHDC2, DST, TSG101, NTSR1, RPL26, MAFB, CNGB1, ITGA3, TM7SF3, ALG12, DCX, CEACAM1, CYBA, MICAL2, FSIP2, ZNF408, KRT17, SMAD3, TLR4, NOTCH2, TREM2, LAMB2, CPEB4, FAHD1, GTF2IRD1, BMPR1A, RPL5, WIPI1, TNFRSF13B, SOX4, PIP, ACVR1, SERPINE2, KCNMA1, DMPK, UTRN, MYO1C, NDUFS4

Column: 12920_2022_1306_MOESM3_ESM.xlsx-GO_gene_sets_used_in_the_GSEA-Unnamed_176
Caption: Additional file 3. GO and KEGG gene sets used in the GSEA
Genes (736): CDAN1, MTA3, SIN3A, DCUN1D5, POR, RET, ATP6V0A2, PDE2A, EZH2, ERRFI1, IFT140, SLC7A7, FANCB, SLC25A24, CUEDC2, CD46, RPL35A, MPO, PPP2R5A, REXO4, SPHK2, SERPINB8, GCH1, PSMB6, BCL10, MAFG, JMJD1C, PARD6A, MYL6, VPS35, CACNA1B, PRG4, CD55, MVD, NFKB2, KCTD17, NPM1, PROK2, IDUA, FGFR3, NEK9, PRKACG, LRPPRC, GUSB, CFI, ATM, OSGEP, TLR4, ZNF81, KCNJ5, TERT, GLRX2, ITCH, HLA-B, SIRT7, PRKAA1, FGF18, SH3PXD2B, TBX22, STC1, PIK3CD, SMO, SLC22A6, MYOC, ATP7B, THOC5, ROCK1, MMP11, TSPAN14, RELA, SRF, PRDX2, FAS, CSTA, POLG2, CHD7, SLC7A9, WDR81, PRKCZ, SRP68, TASP1, PLEKHA1, TEX264, MAPT, PDE6G, CAV1, TIAM1, PSMD5, CD40LG, MNS1, PRRT1, RSRC1, SLC24A1, SOCS3, CALM3, HIRA, PLS1, P2RX5, KCNK15, TRAF1, HSD17B4, NDUFA8, NDN, IL23A, BAD, BSCL2, HES6, MAZ, PPIL1, PTK2, SP100, CAPN3, ZP3, SPP1, BRCA2, KRT26, TP53, NTN1, AQP9, TRMU, TJP2, MAGOH, LIMA1, CCDC47, EIF2AK4, MID1IP1, TBCD, IL12A, XK, PIK3R5, SLC22A4, SLC16A6, RREB1, NDE1, PRKCQ, LGALS1, SMAD2, RAB23, PHB1, ARID2, CACNB3, IDH2, LCP1, CNGB1, TNIP2, LRP6, RERE, TNFRSF1A, M6PR, KCNMA1, CLPB, RUNX1, CCS, HDAC4, PRP4K, OR51I2, PNKP, WDFY3, APRT, PRKCG, IL4, SMAD4, PYCR1, SOX12, SLC25A19, GPD2, GNAS, ICOS, PTPRM, PPP1R9A, GRWD1, ATP6V1A, ZNF148, VAMP1, CARD11, SOHLH2, SOX10, NFKB1, PDE4D, GSTM2, EIF2B4, NF1, KCNS1, LPL, PAWR, AK2, TRIP12, SELPLG, PRKACB, TLR9, RPS6KA3, HSP90AA1, PLSCR1, ARL3, PINK1, AMACR, FANCL, RAB8A, ERBB4, DCHS1, FOXC2, VPS13B, B3GALNT2, RPL35, STX1A, STXBP1, SMAD1, SEMA3E, CASP8AP2, ACTN4, INSR, STEEP1, MECP2, PERP, HCFC1, CSPP1, MIF, PPM1H, HSPG2, RFC2, FOXH1, ARV1, XBP1, PSMD3, NPPC, RPS24, SNRPB, TMEM109, TLR2, PTK6, SELE, MTRF1, SLC15A1, TAOK2, GOLPH3L, RIMS2, MPV17, MEF2C, DUSP6, SSH1, PPP3CA, LLGL2, ATP1A1, RIN2, NFE2L2, IVNS1ABP, TSG101, EOMES, VEGFA, ZFP36L1, PUM1, P2RX7, FGF3, PLEKHM1, WNT7B, TNNT2, C9orf78, AP4E1, TMEM108, NRAS, FRAS1, TSEN2, SERPINA1, CKLF, EBF3, CREBBP, GLI3, NDEL1, TALDO1, PIGG, VAMP3, MAP2K2, SCP2, SLC18A2, CUL7, MYO1D, PPP1R8, ATP7A, SLC4A5, SLIT2, COX4I1, PBXIP1, IFNA8, ATP2A3, NCAPG2, SLC10A7, MKS1, SKIL, TNC, KIF11, HHIP, RAB18, NDST1, COL1A1, USP8, DMD, ENG, PDE1B, ADNP, MPDU1, CLIC6, FRMPD4, DDX59, PIK3C2A, CCBE1, LTF, RAB3GAP1, PSMC6, SLC25A22, PAK1, HMBS, IMPG2, GDF3, JAK2, DBNL, YWHAE, TCF20, POLR1E, MED25, RPS3, WDR1, PNPT1, CCND1, TMEM38A, OXCT1, RELN, CDC14B, PIK3R1, FOXF1, KLKB1, TMEM106B, IFT74, PPT1, ASNS, ARX, KCNMB1, DKC1, TRHR, PABPC4, COL9A1, PQBP1, NOTCH4, LYST, RAB40C, ADI1, POM121, FANCF, ALDH3A2, NR1H2, RRM2B, NOX4, WDR4, SGCG, BRCA1, MAP2K4, ITGB1BP1, PPP2CA, ARRB1, LEPR, BSG, POLR3B, C5AR1, EBP, PDE4A, RNASEL, TGFBR1, CD3D, SDHB, BAIAP3, INPP4B, CDT1, RFWD3, TOE1, SEC61A2, NIPBL, KRTAP10-10, SCARB2, NDRG4, MAPK1, RAB33B, PTPRE, LEP, RPL18, LBR, PHGDH, SHMT2, HHEX, CEP70, ACSL5, DPM1, B3GNT4, BBS1, MAFB, AK3, ATF4, PEX7, TNFSF8, MCTP2, LMAN2L, PPP2R1A, DHX38, EDNRB, PFKFB2, OGFOD1, GTF2IRD1, LRRN1, TCOF1, TNFRSF18, ARHGAP1, ZIC2, P2RX4, PARS2, IL10RA, LDB3, BCR, ZNRF1, CORO1B, BRF2, DBT, NADK, THOC2, BTK, ATF3, RIC8A, CD22, PEX1, VPS33B, IL6, PDPK1, WDR35, SYNJ2, SMCHD1, OR8D2, FBN1, OR1D2, TBCE, LATS1, PLA2G6, SEMA4C, TREM2, SERPINH1, CACNA1D, ACTG2, SMARCC2, SDHD, MTMR14, CSTB, ARF1, ACTL6A, NEK1, NUP153, TUBB2B, CDH23, HDGF, KIF15, DDOST, GOSR2, OPA3, SERPINI2, CXCL14, RPS29, HAVCR2, CTLA4, ZNF341, VAC14, CBLL1, YWHAG, PTPRJ, NDUFS2, PPP5C, ITGA3, ZNF41, SYTL4, ING1, FBP1, PER2, TNF, CCND2, SMPD3, TWIST1, COL6A2, GPAA1, WNT2, STK40, SHOC2, NLRP3, WNT9A, SIX5, SLC29A3, CLEC4G, TRIM39, DBF4B, NR2F2, MYH3, ADAM9, PSMA3, ARL2, SPAG4, PSMC3, STT3B, CCL3, BAP1, PLCE1, CCL2, DHX35, AKNA, RHOA, YOD1, BDNF, FREM2, BRSK1, SLCO2A1, HIP1R, EXOSC9, PEX10, ERGIC1, WNT1, RIPK1, PRKCSH, RPS5, PPP3CB, MED12, LYN, PNPO, HYLS1, PLA2G3, TPM3, MRPS26, USP5, MDK, HAS3, KLHL12, PCCB, TXNL4B, TAP2, RTTN, SYK, RRAS2, MYO9A, TPM2, CD74, HLA-DPA1, DDX54, DLAT, PIGM, RRAGD, PAFAH1B1, CD83, TRIM37, TUBGCP2, ELN, GAN, PSMF1, DARS2, BCAS3, RRAS, NDUFB8, KCNE1, TSN, NCF2, CSNK1D, KCNA1, AZGP1, HUWE1, KIF5B, SET, STX16, RABGAP1L, HBG1, CXCR4, SUV39H1, TNXB, DNAH5, CLDN16, RPS26, TFAM, DOLPP1, CCL5, MKI67, TRH, TSSK6, HMGB1, GPC3, WWOX, RAB11FIP4, USP13, CAPZA1, SH3KBP1, KCNAB2, FBXO7, PPIA, CDC42, EHMT1, LRP5, RPL31, RBM12B, ALG13, XYLT2, BCORL1, PIGN, HADHA, FGF9, HSPB1, PHYH, RPS7, PHF5A, RPL24, SLC30A9, TMED9, ZNF177, MAN1C1, BACH2, TRAIP, POU3F2, GDAP1, MAP2, PRKCD, WNT11, DCLRE1B, RARB, LIF, TAF9, PDCD5, TMEM43, RAB11A, MRPL9, KIAA1614, ABCD4, HECW2, ERCC4, NOTCH2, VIP, DCX, ITGB3, CD28, CASP4, PLCG2, HTR2A, TACR3, PDGFA, TRAF6, PDCD1, DAG1, MAL, SENP2, P2RY6, ARID1B, RAF1, GMPS, UCHL1, TGFB3, IGLL1, STARD3NL, SLC9A1, RBP1, ACAT2, DLG4, USP9X, RIOK2, SPATA22, GCDH, NDUFA9, ITGB8, MAK, KLHL7, ALDH5A1, ANK1, CCL8, RAB1A, ASXL2, RND2, PSMB7, RNF20, TXK, ABCB4, PSEN1, GABRD, ATAD1, RGS4, TUBG1, MSH6, MAP1B, HEG1, AZIN1, RAB3A, POLD1, NSUN5, IRS2, SPN, DNAJC3, ADIPOQ, EPHA6, PPOX, AXL, PDGFB, DPAGT1, NEUROG1, TMSB4Y, SEMA6A, GPR27, SLC23A1, TRRAP, FKBP10, TLK2, CYP27B1, RB1, KREMEN1, GRIN2A, OPN1SW, FBXO38, IL18R1, PIK3CA, THOC1, KIF5C, BARD1, STK4, RAP1A, ARL15, CENPM, CUL5, CYP26B1, COL12A1, SCNN1B, HTR3A, SLC2A1, JUN, PRMT2, MAP2K1, SDHC, ENO3, ANKZF1, RASGRF1, DNAI1, TF, NTRK1, SOS1

Column: 12920_2022_1306_MOESM3_ESM.xlsx-GO_gene_sets_used_in_the_GSEA-Unnamed_177
Caption: Additional file 3. GO and KEGG gene sets used in the GSEA
Genes (724): ITGA4, MAS1, APP, TMEM59, FGF17, TBX3, PANK2, RPS9, BAZ1B, DNM2, GEMIN8, RASIP1, SCO2, POMT2, MTMR14, DDX56, BCL2, GPC4, PTTG1IP, ASCL1, IKBKB, CDC42, LGALS8, RUNX1, C19orf12, NDN, BMF, MED12, PEX12, PLA2G4A, IL7, LEP, RPSA, PDCL, WAC, CDK4, TPM3, RHAG, TRPV3, MAD2L2, ALDH6A1, MCTP2, PCGF5, HMGB2, SVIL, MICAL2, STX7, F11R, ARHGAP25, TCP11, MITF, SSNA1, LMAN2L, PKD2, ABCC9, PDPK1, CCL3, ATG5, HIF1A, KDELR2, SETDB2, ZP3, LIPE, IRF3, COL9A2, ST8SIA6, RGS1, PITX1, CACNG1, KEAP1, NCKIPSD, ARF1, UMOD, TLR4, ITPKA, CDK5R2, CCR2, IMPA1, UBQLN4, STK4, ANLN, LGALS3, CBX4, USP36, MAP2, ANK3, HPGD, PHB1, CCS, PSMC4, GPR150, BBS2, IMPACT, PGM2, IL18, OR52D1, DNAJC13, WNT2B, LTBP3, PRKDC, CHRNA10, CNOT3, MAD2L1, SNRPN, PLAGL1, POMGNT1, ELOVL5, RPL5, SH2B1, TJAP1, RRM2B, CACNA1D, KRT16, GTF2IRD1, ELN, ARF6, APOC2, TPR, GNPTAB, SUCLG2, TRIM25, PSMD4, EHMT1, JAK3, COQ5, IDH2, PSAT1, HSP90AA1, MAP3K9, CNKSR2, P2RX7, PRKAG1, AMN, RNF135, LONP2, PLRG1, RPL35A, VNN1, WNT3, MTMR10, PCCA, RPS6KB1, NPM1, MVK, DNAJC6, PDE9A, TTR, BMP2, PSMD12, XK, KCNE3, HGS, GTF2E2, SMAD2, RGS10, DNAJC10, RBBP6, CYBA, DNAJA3, NPHP1, HYLS1, WDR48, PPP1R9A, TTC12, NMNAT1, B3GALNT2, TERT, KCNS2, KEL, NDUFAB1, SDHD, BANF1, BCR, RAC1, PDE4B, SERPINA7, PFKL, EBF3, BRCA2, ATP7B, MFAP1, RIPK1, HDAC4, PRKG1, TSNAX, GP6, KCNAB2, SCN9A, IFT122, HSPB1, SFRP1, MAP3K11, PLA2G6, KIF14, TXNDC5, FGFR3, NSD1, ALG2, FOXP3, FIS1, ARHGDIA, RABEP2, ATP6V1A, COL12A1, NLGN4X, SHH, TREX1, SMO, NOC4L, SEMA3E, RIN2, AP4E1, SPINK9, POMC, PLP1, PTPRN, BMP7, SMAD3, GLUD2, NPEPPS, ZFR, TTC17, SKI, TF, MAFB, NDUFB10, TERF2, MDK, FZD5, PYCR1, ACAD9, PTMA, TBC1D24, DPM3, DOLPP1, PDGFRB, DRG1, BLOC1S3, ZAP70, PSRC1, DIAPH3, DPAGT1, NODAL, LRP1, DLD, RBM25, MEA1, CDS2, SIRT6, ENPP7, ABCD3, GRIN2B, TYROBP, PODXL, PSMD7, MYC, SPN, HES6, SLC15A2, HIRA, ILK, KYNU, PSMB8, NF1, TGFBR2, TGFB1, KCNK10, LRRC8E, FANCA, GSTM4, MMP14, IMMP2L, RGS2, CFLAR, SLC35A2, PRKCZ, OFD1, RCN3, ZNF335, IL27RA, RAP1B, TBC1D7, IVD, JAK1, PDP2, VCP, ZFP36, POMT1, MYO9B, ECM1, CPAP, SEMA3B, MSN, LRP5, RRM1, PNPLA2, NLGN3, CKAP5, TRPC4, FURIN, YEATS2, AKR1C3, FREM2, NPPA, P2RY12, PSMC2, CRADD, BRIP1, BRAF, MECP2, LYAR, OR6C6, FUBP1, TMCO1, ARG1, KRTAP12-2, FAS, PEX6, YBX1, WNK1, RASA2, ITPKB, SPTA1, DLG3, SPRY4, CASP2, SFXN1, B4GALT6, PCCB, TKT, MBTPS2, GTPBP2, TP53, NDUFA9, POLD2, PICK1, PDE3A, PPME1, STAT5A, FXR1, TGIF1, EXOC1, TESC, KCNJ5, BCL10, MAP3K3, FANCG, TGFB3, SLC22A5, KLHL24, LLGL1, CHAC1, HEXA, PLEKHA3, BMP6, HLA-DRB1, ATN1, PTPN11, DMPK, WNT5B, CLEC6A, WNT10B, MTMR6, IFT140, ERGIC1, ITCH, CD96, FGF9, IL23A, ALG14, ING2, PIK3R1, CAV1, MGST2, SERPINB9, PBX1, GJB1, KRAS, CHTF18, NDP, CALM3, RFC2, STXBP1, SMPD3, TUBGCP2, BST2, ESAM, PKHD1, ANXA4, ANKRD27, PLS3, STAR, PUS3, SFPQ, KLF1, OSGEP, ETHE1, ARRB1, BAP1, FKBP7, AXIN2, CPLX4, DNAJA1, CCDC91, YWHAB, UBE3A, OR1F1, CD28, GALT, COASY, HSP90AB1, NDUFA10, NPC1, MARK1, HPS1, SRP54, TERF2IP, SORT1, SLC10A7, IL33, IFT80, NR1H4, DLST, DDX31, VASP, CHPF, PPP2R1A, DACT1, ARID1A, PAK2, CXCL12, IL1B, SNX6, PLEK, ASXL2, SYNE1, B2M, PCK2, RYR1, PMS1, MGST1, TTBK2, NPR2, MRPS24, NGLY1, PRPH, CDH1, NDE1, WDR35, RPGR, P4HA3, EXT1, MTUS1, RAB3B, CHD7, PLXNA3, BDKRB1, CEP192, FANCE, ATP6V1B1, VPS13D, SNIP1, NUP153, PDGFRA, GNB5, STOX1, PPT1, ZBTB24, KCNJ8, SOS2, EDNRB, UBA52, CDT1, GATA4, PIK3CA, CARD9, PRKCG, FBXO11, GDF15, IQGAP1, KLHL12, TBC1D23, RPL27, TCF4, CD3E, PSMD1, RBM28, PPP2CB, SON, MYO1E, PPP1R3B, COX15, PDGFB, NAGS, PIGR, NTRK2, LMNA, IFNA10, SLC35D1, CDKN1C, CDKN1B, GATA2, HRAS, CD59, DAG1, FANCC, SLC35B3, KCNQ1, USP9X, IFT52, MAPK1, TAS2R38, KISS1R, SYNJ1, PTS, SH3PXD2B, PFDN5, ROM1, CAPZA2, CXCR4, ATR, PSMB7, PEX5, SERPINB6, PPAT, ACTL6B, MPO, KCNN4, SSTR2, PAX2, GLI3, ATP6V0C, HACE1, CBL, SMPD1, LAMP2, RUVBL1, DPM2, CCDC51, ENPP1, ST13, AKT3, CACNA1E, CDH2, POLG, HLA-B, PRKCD, HTR3A, TBC1D3B, ASRGL1, SLC25A4, RBBP4, PTEN, RNF128, CAPN3, ARRB2, CD36, IRF2BP2, RPL26, POLH, PIGN, SYP, OTOF, BOLA2, FAM111A, PNPLA8, VAMP2, ADAM17, TRIM39, ATP1B1, PSMC1, TRH, RMI1, TICAM1, RPS28, NDUFS3, TBCE, MYO1A, TPP1, DDHD2, TAPBP, MSH2, DCX, WT1, IFI16, PCDH9, C1QA, SMARCB1, CTBP1, CD40LG, SLC16A5, SLC4A5, TRIM24, CYP21A2, CD80, SORL1, IARS2, STX11, ANK1, SCT, KCNH2, REPS1, NEK1, BYSL, RPL15, SMARCE1, ABCE1, NUP37, NEK9, PLEKHA2, PLOD1, SQLE, IL2RG, XYLT1, PXN, CUL4A, NFKB1, CAD, NUP107, CCL19, ROCK1, SRC, FRG1, NDEL1, PRNP, PSEN1, BST1, POLR3A, TRAF2, ATP6V1D, NCF4, LARP6, ZNF202, SEMA6B, PTPN22, ISG20, BMP1, JMJD1C, ADIPOQ, PLA2G3, SPOP, MAP2K2, ATF4, ERCC2, LRIG2, PHYH, CA4, ADAMTS10, FIBP, KDR, AP3B1, JUNB, OXTR, CAMK2D, SGCA, BCL6, NFKBIZ, RPS6, PLAUR, CDK5RAP3, IFNG, SLAMF1, RPS6KA4, BMAL1, RGN, TSC1, VEGFB, PTN, FBXW7, CCL5, PREX1, ACTG1, GLYCTK, MAPT, PSMA4, ATAD1, NOG, PNKP, BTRC, YWHAE, VPS11, CPNE3, SUZ12, UNC93B1, TNNT3, RAB23, MCL1, MAPK3, PPP1R9B, PDE6D, DOCK7, KIF5C, GHRL, PYCARD, PHEX, BCORL1, MRPL1, REV3L, DARS2, EXOC7, HLA-C, AEBP1, CUL1, MAN2A1, ZSWIM6, ALMS1, HSD17B4, FOXP1, CUL4B, PEX16, NDFIP1, NTHL1, EIF2B2, COL11A1, KBTBD8, SLC30A10, NUDT19, EBP, S100A11, RREB1, ASXL1, OTOG, RET, ERCC6

Column: 12920_2022_1306_MOESM3_ESM.xlsx-GO_gene_sets_used_in_the_GSEA-Unnamed_178
Caption: Additional file 3. GO and KEGG gene sets used in the GSEA
Genes (727): PFN1, YWHAG, LRRC30, WDR35, PRDM14, PKIA, NMI, GABRD, SMPD3, SEMA4A, PDE4B, RPL31, CDH1, SRD5A1, PLAU, PURA, TGFBR1, RIN2, EIF2S3, KISS1, TCF4, WNT6, IMPACT, MARK3, PEX7, BMPR1A, RRN3, NEBL, SRI, TNMD, NTRK1, IDH1, SDCCAG8, PRKCE, MIER1, MAF, TRRAP, NFKBIA, KRTAP12-1, KRAS, ROCK2, RERE, PIGN, SLC16A4, FOXF1, FAS, PICK1, OAZ3, SMARCB1, CBLB, ST3GAL5, PLP1, LIPA, PPIL3, HLA-B, BAZ1B, CUL3, MAPK1, LGALS3, CBFB, TBC1D3C, ESR1, OR52H1, ATP1B2, WNK2, ACTN4, RPS7, KCNJ2, COL11A1, CHRNG, PLEKHM1, TBC1D10A, OR2C1, UMOD, SFTPB, ZSCAN2, RAB9A, SPHK1, SLA2, PSMD2, NF2, TBC1D10C, NETO2, FADS6, NUBPL, CD40LG, IMPA2, STK33, NDUFS7, IL10, PLAUR, RAPSN, LPL, SMAD1, RTEL1, TSC2, ECHDC3, SDHB, KCNH2, USP11, SELPLG, CEP76, CHAF1B, CCNB1, PORCN, SLC7A7, IFT80, MAP1B, RALB, SH3KBP1, SYNJ2, LAMA3, PRKACA, ASNS, MAPK8, ZDHHC9, HADHB, PLXND1, IFNG, COQ10A, IKBKG, PLA2G4A, MEN1, B4GALT5, VEGFA, NOG, AQP1, ACTR5, OTOG, PIK3R1, PLEKHF1, SHH, ARRB2, GRAP2, PRKCG, ABHD4, PRKCI, PTGER4, CALM1, NAGS, TFR2, SFRP2, ARHGAP17, ACVR1B, IQGAP1, MC1R, PEF1, NDUFS8, EGR2, TLR4, PDGFRL, EID3, RAP2A, TK2, TBXA2R, CD81, MYH3, SPTA1, ITGAL, WFS1, ITGA3, MTMR1, MTHFS, INS, SIX3, BNIP3, CUL5, PSMA5, CD2AP, LATS1, DHDDS, KALRN, BUB1, ERCC3, GSTP1, CHSY1, TAF1, TNFSF13, NEK4, TAS2R4, DGKD, SFXN5, ZNF335, ADAR, BCL11B, SOX8, HSP90AB1, SCARB1, KPNA1, DARS2, CPNE1, MTMR4, SLC25A24, FANCC, DIP2B, NR3C2, PRKCD, TSFM, BUB1B, SERPINB10, DHX16, CYP2W1, ROCK1, HLA-E, COL17A1, TGFB1, ACLY, NXN, PIK3CD, AIP, NEFH, JAG1, IFT122, ATAD1, FZD9, MFN2, ITPR1, TBL1XR1, SURF4, AP4B1, EP300, WNK3, SERPINE1, ACAD10, CXCL6, ANKFY1, BRCA2, TAF2, ACO2, GALNT14, MRPS25, SIX5, EXOSC3, PACS1, PDPK1, CUL4B, LZTR1, PRKAA1, CCBE1, TP53, LIMK1, NPLOC4, CXCL9, ERBB4, TFPI, SMTN, STAM, SLC6A9, CTNNB1, DNAJC6, PSMB8, NTF3, HK2, L1CAM, NDRG4, NF1, USP18, YY1, MTMR3, MAP3K11, MAPT, TNIP3, PARS2, JUN, SRGN, DLAT, IFT172, NLRP3, LEPR, TMF1, SHROOM4, DDX3X, VRK1, KLHL22, RAF1, PRKCA, GTF2IRD1, STAC3, PICALM, NR1D2, IFI35, RET, TRAF3, VCP, SPTBN2, IRF5, ZNF408, STK36, CAPZB, SLC27A4, SLC27A1, MAP4, MYO5A, G6PC3, IL23A, STX10, DACT1, CXCL10, MAPK11, MICB, FANCL, RPS15, KIF11, GRM2, WDR18, PAK3, RRAS2, VIM, FLNB, TWSG1, BACH2, SERPINE2, FHOD1, TOMM20, RGS12, DYRK1A, EXTL3, TMEM9B, CACNA1E, MAD2L2, CENPO, WT1, HMGA2, RUNX1, PINK1, DYRK2, EXOC1, ZNF462, EIF2S2, PSMC5, KIDINS220, CCND3, VHL, PACS2, XBP1, SMAD3, PITX1, BRCA1, KLHL7, MMP15, SMARCE1, TLR3, HIRA, PLD2, STARD5, MOV10, FXYD5, LGALS3BP, CA2, HLA-DPB1, BIN3, ENTPD5, AVPI1, EXT2, ISL1, VPS33B, TBCD, SSTR3, RNF13, PIGT, AP3B2, NTRK2, PPT1, SRY, TUBB8, KCTD7, TRIM5, ATP6V1B2, HBA1, S100P, CCDC40, HTR2A, OR2Z1, ERCC6, C1QBP, NLGN2, OSTM1, BTNL2, ATN1, NFKB2, KIF5B, LEF1, RFWD3, NCF4, NCOA1, DNAL4, LMAN1, POLR1D, SLC2A1, RFC2, SLC9A6, SNAP25, RHOA, TPM1, BAX, KIT, PSMD5, TRMT1, RGS2, UBE3A, IGF2R, PTPN1, POU4F1, ZSWIM6, PTN, KCNK4, CD36, PSMB9, TMEM106B, PECAM1, MTMR12, CAMK2B, SBF1, PRMT6, YTHDC2, UBA52, RASA1, RAC2, DNAJC13, LRP5, SEC24D, CYP21A2, PSMD8, IFIH1, CACNB3, PIAS4, TMEM38A, SPN, MYD88, ORM1, TMEM14B, MBNL1, SON, IL1B, MYLK2, DUSP22, RNF34, EIF2B5, ARPC5L, AXL, NDUFS3, NDUFA10, PSMC2, SLC30A1, KIF15, XRCC4, MGAT5, PSAP, MAP1A, CIC, CNKSR2, FBXW5, TBC1D23, ST6GALNAC6, NBR1, KCNQ1, EI24, ATP1A3, SCNN1B, SLC12A2, GPR101, THG1L, SH3PXD2B, CSNK2B, AP3D1, NRP1, SLC9A4, PLCE1, SLC16A2, CHD7, CCL7, TCF15, TREM2, NKX3-1, LASP1, GRB2, BCR, DLST, PAFAH1B2, CLDN18, BBS7, VPS13B, NONO, FIS1, RPL11, TERT, MAN2B1, NDUFS2, MLH1, ABCD4, AASDHPPT, FLNA, STX1A, TP53BP2, IGF1, PPP1R10, RBM15, NDUFAB1, ZMYND10, HSD17B12, PIK3CG, CCL21, IKBKB, FANCE, RBBP7, NUMB, HOXD13, PSMC1, PDE4D, NKAP, TUBB6, ATP6AP2, PAPSS2, ZBTB16, FZD3, COL9A2, TSC1, POMT1, IREB2, JRK, PRPS1, GLI3, MAS1, AACS, CXCL14, TGFA, ARMC2, MDM2, FNDC4, DNAJB1, TF, ANKRD11, MAP3K12, CHEK2, RPS27A, NDUFC1, PEX12, HPS6, TNF, RIPK4, MN1, SLC35B2, BMP5, RYR2, SLAMF8, OR2V2, MRPL44, APC, ARID1B, OPN1SW, LGR6, TTN, POLE, RPS6KA3, AKAP1, TMCO1, ZNF205, CHST3, PCNA, PIP, ZC3H12A, DDX6, CD33, CKAP5, LIPK, CHN1, IDUA, ATP1A1, PTPN11, FBXW7, SLC6A8, TPM2, NIPBL, PAK1, SDHC, PTX3, CAV1, BCL2, GSC, USP9X, RECQL5, NHLH2, SH3GLB1, ABCA4, MAPRE2, PRKAG2, ERCC4, PTPRH, PTPRN2, HAO1, ITPA, SEMA5B, KHK, SALL2, LAMB2, MDK, CDC34, CD34, THRA, NTRK3, TSSK6, CLIC2, SYVN1, BMP2, CASP3, BDKRB2, MRPS15, AHR, STC1, JAK3, RREB1, SDHD, RAB13, SLC26A1, ATP2B1, PHYH, NDN, STX7, NCF2, SMAD4, SRPRB, CAMK4, SMO, GATA2, MAFG, TEAD2, RPS14, PARD3, ACADVL, CREBBP, IRF2BP2, RHBDD2, BMP3, AIFM1, TRPC1, MAN1A1, NUCB2, CC2D1A, DDIT4, TRIM26, MED12, ATP6V1G1, FNBP1L, PTPRF, RIT1, MAD1L1, HMGN1, LIPH, ATF7IP, IFNA13, LEP, MAX, TRAF3IP2, SLC25A1, STIM1, TMEM109, PDZK1, WARS2, ZFYVE1, TGFBR3, SYP, IL4, PIK3CA, TRPC7, CACNG1, LSS, CD86, UBB, UCN, FOXH1, GDPD5, SLC25A19, CCT3, YBX1, TWIST1, WRN, MAP3K7, YIF1B, TSR1, FH, KIAA0753, SCN10A, SKIC8, ACADM, TGFBR2, CTLA4, BRIP1, DMPK, PRPF39, USP14, FZD1, NELL1, KCNMA1, MYOG, THBS1, PIK3R2, QDPR, KGD4, AURKA, TPRKB, HSPD1, PDE3B, VAV1, WNT7A, CD3G, WAC, OCRL, JAK2, MAGEL2, TYK2, NUP107, RHOC, KCMF1, B4GALT7, TAP1, STK3, HPGD, MYOC, CD38, PRKDC, CD40, EHHADH, SYNJ2BP, LDLR, MYO1C, CDKL5, CRTAM

Column: 12920_2022_1306_MOESM3_ESM.xlsx-GO_gene_sets_used_in_the_GSEA-Unnamed_179
Caption: Additional file 3. GO and KEGG gene sets used in the GSEA
Genes (719): INHBB, ALPL, CLK4, PRKAR1A, MAPT, NDUFC2, SMO, PINX1, BDNF, PARL, CDC37L1, HIRA, NDUFS3, ROCK1, XRCC5, GABRD, PIGB, DGCR6, PTGER4, NF1, SLC6A8, USP27X, CACNB3, UMPS, EGLN1, ARHGEF10L, GATAD2B, PNOC, VAPA, FLI1, ARPC5L, SBDS, SEMA6D, HORMAD1, RAD21, DACT1, TNFSF8, PPARA, MMP14, SCO2, ARFGEF2, KCNN4, TLR1, SDHD, VGLL4, BCL11B, RGS13, SLC37A4, PEX16, RILP, COG1, SCNN1B, GPR143, ZAP70, PRKAG3, GKAP1, GP1BA, SDF4, RUNX1, SMURF2, PSAT1, WWOX, RRAS2, KLRC1, PTGR3, IAPP, ZC3H12B, LMNA, MKS1, MLLT6, ZC3H11A, KLRC2, SH3PXD2B, KRAS, POPDC1, MDK, MAGOH, WT1, BTK, CNOT3, EGR2, PEX11B, NR1D1, NDEL1, CCDC66, NPC1, BCL11A, MRPS25, CALCA, MMP17, RTP4, NSUN5, ECM1, OMG, UPF3B, EZH2, LBR, IL1R1, SGPL1, OSGEP, PRDM15, PCM1, PLOD1, LRP8, TGFB1, EIF2S2, TBCA, ZNF217, HUWE1, RIOK2, RCC2, NEUROD2, SETDB2, ATP8A2, HLA-G, MYO1D, ABCA3, DND1, CPT2, LCP1, UBC, BCORL1, FXYD5, ARSB, FANCC, SYP, SFRP1, GCDH, TACR3, MYADM, SERPINB8, DYNLL1, MDFI, CACNA1A, ATIC, KIF7, ERCC4, USP36, RPL35, TBC1D13, MYO5B, PEX14, KIF5B, SMAD6, GAL3ST4, CAT, PIGG, LIPK, IL6, PLCB2, SMAD2, DNAL4, C2, PFDN1, RYR1, CHST3, RAB34, GYS1, SAFB, TIMM8A, NOG, MGAT2, SMOC1, EXT1, LRRC19, COX5A, TP53, MKKS, BUB1, L1CAM, VPS4B, CHN1, PTPN2, HPS1, RGN, TRMT5, WNT7A, ACSL5, PSMA6, LRRN1, SLC4A1, IVNS1ABP, SPTA1, MTMR2, PIK3CD, UTRN, SRC, RAD51, SEMA3E, SHANK3, PDYN, INSR, FRMD4A, GALT, ZFP36, PTPRO, HTR1A, ATP1B3, KIF11, JPH2, LSM10, PSMD3, CDC73, NBN, SMARCA4, TSC1, MGAT5, VPS53, MID2, MAPK9, GPC3, KRTAP27-1, MAN2B1, HMGA2, GRAMD1A, TAP1, RBM8A, GPR101, MGST2, ERCC6, MED25, ACSL4, PDE6A, APOL1, PIGN, PIK3CA, ATR, SREBF1, CREBBP, TOR1A, NAGA, ZCWPW1, ISCU, TRIM56, UBB, OSTM1, LAMP1, PLAUR, HAVCR2, ACADVL, SKI, COL1A1, PAM, STOML2, IFT140, PBX1, ABHD4, TNIP2, MRPS11, PPP1R8, PPP6C, MEIS2, ITGAM, IGF1, EXOSC4, GPR137, SLC9A4, TMEM38A, ZC3H12A, PIGY, RREB1, SLC19A1, PIGX, CALR, PRKAG2, PNPO, PPP2CA, MAP3K1, CXCL11, IGF2R, DPM1, MTX2, KCNH6, ZNF335, SOCS6, HMGN2, MTMR3, LIF, UBASH3A, CD99, WDR45, CSF2RB, TBX3, MMP19, ASMT, PMPCB, STXBP1, ZFR, TRPC4, PRKCE, NDUFA13, GPR34, ARRB2, USP9X, PHB1, LZTR1, ARL8B, EIF2AK4, CLEC4A, SLC25A1, IRGM, TRMU, B4GALT7, THBS1, TNP1, BDKRB2, HMGCL, PHF8, PNPLA2, RAI1, TUBB2B, MAPK1, PSMC6, THBS4, RAC3, MBD5, ATP6V0C, IGF1R, INPP1, NME4, TSG101, TICAM1, SLC26A6, LIMK2, SERPINI1, RPS9, WDFY3, ATP1A1, FZD5, TFR2, IFT74, NDUFS8, BRSK2, GLDN, HFE, CTDP1, SLA2, MRAP, SEMA6A, ATP1B2, KIT, EDAR, CCNB2, WAS, KCNJ5, PEX1, BRCA1, ZNF207, PRNP, MSN, DCTN1, TNPO3, SOX4, PEX5, COL7A1, ZBTB16, CDKL5, MBTPS2, NRL, GRB10, TNF, RPS15, HOXD13, PLN, ASXL2, RPS20, B2M, LOXL3, WNT1, UCP2, PSMD6, FAM3B, RAD51C, POLR2A, NIPBL, GAL, NDUFAB1, TBC1D23, PIGT, PAPSS1, SATB2, CEACAM1, FZD7, ATXN1, CNOT2, TMEM43, MAN1B1, BCL10, MRPL19, DHDDS, COL11A1, EHMT1, KLHL7, NGFR, DST, PPP2R5C, HESX1, RPS3, SLFN11, IRF5, TNR, TNFSF18, ANKRD11, SLC6A1, RPS6KA1, AXL, PDZD11, PMVK, ACTL6B, DHX37, ST3GAL3, SHC1, PSMC2, WNT2, GNPTAB, MSH2, SLC4A7, CHEK2, SFTPC, FLAD1, BMP2, MECP2, KCNK9, MCF2, ADIPOQ, TRAF5, PRICKLE1, PSEN1, MRPL12, MAP2K2, KPNB1, GFPT2, ALDH5A1, MPP1, TFRC, PRKACA, THUMPD2, BAZ1B, RGS3, IRS2, CNTN2, MATK, MRPS34, CDC42, MID1IP1, VIP, NPEPPS, FIGNL1, GLI3, DLST, EPHA4, SYNJ1, JAK2, RNF4, PUS3, EHHADH, POLR1D, TNIP3, WDR12, STX1A, GALNS, RAP2B, PIK3R1, HHEX, PRKAA1, RYR3, PROK2, CDC16, ATRX, ELL3, ELN, PTPRS, ACVR1, STRN, ADAM17, ARHGAP24, CACNA1D, RCOR3, UBE3A, PDE4D, PRMT7, PSMB9, LPIN2, SET, SEMA5A, UBE3B, NPHP1, NELL2, TRPV2, GSTZ1, CAPN1, SLC16A3, SERPINB5, STK4, PHOX2B, TRPM4, TP53INP1, MAK, BBS1, PFN1, CD36, PIPOX, IKBKG, AMMECR1, DONSON, MAP1B, LMOD3, BMP5, ACADM, CD40LG, PDE9A, JUNB, DNAJA4, COL11A2, PPOX, PKLR, TRPS1, PAK1, TPR, RAB14, NPL, MOGAT2, HS6ST1, KCNJ2, RANGAP1, TRADD, FOXJ1, LCK, PTPN11, SLC39A13, LLGL1, ERBB3, SMPD3, NXN, RBBP8, NDFIP1, NUCKS1, FASLG, PORCN, NNAT, TAP2, SLC7A5, APOA1, BMP6, NDUFS2, MEF2C, FGFR3, ATP6V1D, TERT, PPP3CA, GNL3L, HOXC13, JAG1, RRAS, PACS1, METTL4, EIF2AK2, IL2RG, DPAGT1, RBBP6, BRIP1, SEMA4C, PKD1, RAB1A, CDC7, NDUFB1, ACVR1B, NTRK3, OR52N5, ZDHHC7, TNKS, TRIM49, GLUD2, PITX2, RPS10, UMOD, SLC35A2, NR3C2, WNK2, ISLR2, HYAL2, OGG1, MEFV, PSMD9, OR9G9, RAP1A, KCNMB1, CTLA4, PGAP1, POMT2, CBFB, SPRY4, RBM4B, ORM2, ASXL1, TLR3, PPM1D, MNAT1, POLE2, APOA2, DGKZ, IFNA14, KRTAP10-10, PRELP, PTS, SNTG2, TCF20, LETM1, FREM2, FTSJ1, RPL26, VAMP1, CFHR1, DMRTA2, NONO, ITGA2, FAS, RAB8A, ATN1, LGMN, HERC1, PPARD, CXCR4, ATP6AP2, CACNG1, FLT3, MAPK3, TLK2, CYP21A2, GSN, BCL2, CPSF2, IL6ST, PTPN22, ADK, IFIT3, GPR68, MTA1, ZNF462, RB1, SIGLEC6, CD96, NR2F2, GRM4, PDGFB, KCNJ14, CCNE1, BST2, UCN, MBD2, DYRK1A, APP, ERCC8, OLR1, SLC25A19, AMACR, TTC8, NUP88, ACSM3, TAF13, C3, MAB21L2, ZBTB7B, WDR35, PSMC3, IPO4, MAP3K5, COL4A3, LRP5, TMTC3, PRDM6, TWIST1, WAC, TGM1, IDH1, FBXO38, SMAD4, EP300, PSMD7, MMP8, PRKACB, COG6, TRIP13, CCL13, TSEN2, NUS1, TGFBR2, TYK2, TNNT2, AP3D1, ERCC3, ANKH, RFC2, NUBP1, XBP1, PROS1, SLIT2, ACD, DYRK2, CDH23, USP9Y, TIMELESS, LGALS4, CASP3, PSMB10, CD80, IRAK1, PHACTR4, SECISBP2, ARF6, NEK9, EPB41L1, BMAL1, FBXW7, PIAS1, GTF2E2, ANKRD27, IMMP2L, ALG14
